Gene lists read by software from the paper's tables and supplementary files (Rummagene). Names were converted to human gene symbols, whatever the organism studied; row order is not kept.

Genes (145): ANK3 RFX3 PPP1R1B NUP133 GDA SYT17 KDM1A MECP2 CDC42BPB PTPRB RERE TELO2 CEP290 CTTNBP2 PRKN CHRM3 MLST8 ADORA3 XRCC5 ZFYVE26 DYNC1H1 SLC22A9 MYH11 HRAS DDX5 ANK2 NOMO1 ACTN4 PIBF1 CASK ATP2B4 PRKDC BIRC6 CYFIP1 CUX1 XRCC6 MTFMT KSR1 AKAP9 DISC1 PRKCB PXDN NSMCE3 PPP2R1B RBFOX1 RICTOR FMR1 ERBIN APBB1 BCKDK CUL3 MEGF10 TTN PAK1 KIF14 SNW1 EMSY DOCK8 DYRK1A ZNF774 CECR2 ATP6V0A2 RPTOR TNRC6A KDM5B EGFR CTNNA3 LLGL1 MET GIGYF1 SLC1A1 CCNG1 LAMTOR1 NINL CAV1 AR CACNA2D3 KDM4C HPN GIGYF2 SAE1 TM4SF19 LAMB1 EPPK1 USP15 TRAF2 PDXDC1 PAX5 ITPR1 PTPRC KATNAL2 CD33 NLGN1 PARK7 HTT PATJ FAT1 FOXH1 PKN1 EWSR1 PCM1 PTPN1 GRB2 CALR MASP2 MEOX2 NDE1 C4B_2 DOCK1 ARNT2 ZMYND8 KIF13B ATP2B2 POMT1 LRRK2 EIF3G CREBBP DAXX FBXO11 KDM3A NRP1 MYC CACNA2D1 EP400 MCM6 MTOR PCDHA12 MARF1 RAC1 SRCAP CLTCL1 LAMTOR5 LZTR1 DHCR7 ARID5A ABCC6 CEP135 EP300 MAPKAP1 DST ESR1 LRP2 SMARCA4 C1QC DIP2A
Column: Table1.DOCX-0-NODE
Caption: Click here for additional data file

Paper: PMC8965081
